Paper: PMC13643995 (part 4 of 4)
Source: Rummagene, which extracts columns of genes from supplementary tables. Genes are given as human symbols even where the study used another organism, and not in the table's order.

Column: 12933_2026_3273_MOESM2_ESM.xlsx-Supplementary_Table_S15-Unnamed_6
Genes (637): RELT NECTIN4 CGREF1 RILPL2 AGRN PNMA1 CHM POMC EFNA1 FAM3B CHGB ART3 REN HYOU1 ECHS1 LYSMD3 RBP2 PRSS2 MYCBP2 ANGPTL7 DAAM1 SEZ6L2 VSIG4 CD83 ADAMTS15 GIPC3 PPP1CC CD46 PHACTR2 STC1 EEF1D CSNK1D UBE2Z CCN5 GMPR2 TOP2B CAMSAP1 DTX3 CCN4 NFKB1 TXN EIF2AK2 CHI3L1 CD226 BTN2A1 NECTIN2 FRMD4B KLK6 SERPINE2 TTF2 TF DNAJB14 NUMB NECAP2 LTBP2 TMED8 UBE2B NFYA TGFA PRKAR2A DLG4 FCRL5 SEMA3F ACYP1 LONP1 GADD45GIP1 VTI1A YOD1 IGFBP7 CCL23 AZI2 MCTS1 SAFB2 CRYM AFM THBD NHERF1 RNASET2 B4GALT1 KHK RTBDN CD2 DYNC1H1 TSPYL1 RANBP1 MCEMP1 MUC13 TWF2 PCSK7 CCL19 SERPINB8 ENSA GLRX5 DDR1 EHBP1 HSBP1 SPP1 CXCL16 LATS1 REEP4 SCARB2 STXBP1 SNX5 OPHN1 TRIM25 TNFRSF11A VWC2 RGMA SFRP1 ATP6V1G1 CD300E CALB2 LRP11 TBCA PDAP1 COMMD1 HNMT NEFL PPP1R14A COMMD9 NAA80 CCN3 CD274 PLCB2 CRYZL1 PIKFYVE GUCA2A DDI2 ELAC1 FOLR2 ARHGEF10 MARS1 UBXN1 VEGFA EP300 HDGFL2 ASPSCR1 KLK11 NDUFB7 LILRB4 ATXN2 ITPA STAM EDF1 DTYMK ADM SSH3 DXO PILRB MDH1 NPPB ARL2BP ARB2A SPART CXCL9 COL6A3 ACTA2 MANSC1 VPS28 IFT20 SORCS2 TPD52L2 RTN4R IL10RB PHYKPL RPE CX3CL1 PAM IGFBP6 RGS10 AK2 SIGLEC6 REG1B IGBP1 CD5 PPP2R5A AP3S2 GMFG CRYBB1 CCDC134 PDIA4 RAB27B CCL21 MFAP5 XG RRAS MECR SLA2 FAM3C TIMM8A VEGFD BRSK2 ECHDC3 DKK4 GPI HSPB6 GORASP2 APOC1 STX7 TGFBR3 NFASC CD207 PTRHD1 TRIM40 PRKD2 CMIP IL16 CSNK2A1 CST5 MTDH RNF5 ALPP FLRT2 PROS1 AREG GRHPR CRISP3 RBP5 SMOC1 XCL1 CD93 CASC3 ARHGAP5 PSTPIP2 PDZD2 GTPBP2 OGN MRI1 TXNDC9 CRYGD KAZN AMBP IL18BP ACVRL1 NAGK NARS1 CXADR DBN1 ACOT13 SPINK1 ANXA2 SYTL4 LGALS4 CCDC80 MLN REG1A MSR1 COLEC12 CACNB3 NAA10 DNAJB2 TIMM10 GATD3 LHB BSG CD276 CCL11 PIGR EIF1AX NIT2 TNFRSF19 IGFBPL1 UROS CDC26 GPR37 EIF4G3 RGL2 NT5C ARHGAP45 NEXN TNFRSF1A TMCO5A TNFRSF10A NRP1 HHEX GRSF1 PLXNB2 TFF2 EPHA2 HS1BP3 CD4 HGFAC F12 LZTFL1 SERPINA6 C1orf56 DCTD SMAD2 SMOC2 AP3B1 VASP BRAP DPT TNFRSF10B YJU2 PGF STAT2 MMP12 SLC39A5 APOF HSPA2 EIF2S2 KLK7 MINK1 CD300LG CPB2 NRGN ISM1 YWHAQ TIPE2 MINDY1 TNFRSF14 SEC31A TRIM24 MOCS2 DTD1 PIK3IP1 PHOSPHO1 PPM1F BECN1 CSF1 PDLIM5 INPP5D ELOB CHRDL1 MAD1L1 SPON1 PDE5A SPARCL1 RSPO3 POLR2F LAG3 TNF LRRFIP1 SCARA5 CLMP SNX15 MAP2 SPRED2 CNP NFE2 SERPINI1 DNAJC9 SERPINH1 TADA3 DNM1 GFAP PAGR1 MTSS2 VPS4B STAU1 MIA C1orf116 ASGR1 ASRGL1 NOTCH3 CRIP2 CXCL13 CAMLG PACS2 DOK1 LRRC59 CPAP EVI5 WFDC2 NAGPA SIGLEC10 CTSZ SNCA PRSS8 USP25 RAB11FIP3 PGLYRP2 MTIF3 TOMM20 CD74 SMS SNAPIN GCC1 CST3 CLEC14A CALCA TNFRSF12A CHMP6 EPHB4 GHR SUGP1 EDA2R ERMAP SELL MICALL2 TGFBR2 GIP C8B GNPDA2 DGKA GFRAL TTR CDH2 CALCOCO2 DAPK2 CDH1 SCG3 LAIR1 ROR1 ACP1 CMC1 THTPA ANKMY2 PLSCR3 RAB33A APOL1 PLEKHO1 CCL25 CABP2 TFF1 ARAF NCS1 GSTT2B MPRIP MYL4 RAB10 OXCT1 ULBP2 MTSS1 JPT2 DRC8 CKAP4 TSHB FGFR2 BNIP2 IL12B PCYT2 CEMIP2 RAB2B MAPKAPK2 MAP2K1 SERPINC1 FKBP14 TP53I3 ADAM22 FCN1 DNAJC6 REG4 ALDH5A1 TNFRSF13B GAS6 TNIP1 OPLAH SDHB CD300C KLRB1 CACYBP ARHGAP1 TFF3 NUDT16 NAGA GP5 CD302 CIRBP UBE2L6 GIT1 LGALS1 CEP170 VAV3 IL6 ARHGEF1 BLOC1S3 CRIM1 FOXJ3 LARP1 GFRA1 PI3 TMEM106A OTUD6B APCS RABEP1 HYAL1 NPPC CA12 YARS1 BAG4 NIT1 VCAM1 TAFA5 OTUD7B CD163 TREM2 TNFRSF13C PCBP2 ATXN3 FABP4 CD300LF MMP7 LRCH4 RAPGEF2 TARS1 SNCG MYDGF TNFRSF8 TAB2 CDCP1 COL18A1 DENR VAMP8 HAVCR1 KRT18 ACADSB ADGRG1 CDC42BPB FSTL3 ZFYVE19 TDO2 PAXX CFB GAPDH CRTAM JAM2 WASHC3 SCG2 IGFBP4 EPS8L2 FNTA FGF5 IGF1R NMT1 PTGES2 MOG RBPMS2 SLC13A1 LAMP3 ERP29 PILRA NPDC1 PTGDS EIF4E ADD1 PAFAH2 FABP1 FOLR1 TREML1 FABP2 TSNAX HSPG2 TNFRSF6B AP1G2 UNG HMGCL EHD3 MMP10 APPL2 PER3 ST13 UFD1 AKT2 CD99L2 NAP1L4 LGALS9 UMOD PRKG1 NDUFA5 CDNF FKBPL TNFRSF11B ABRAXAS2 NFAT5 SNU13 ATXN2L CCL14 SYAP1 GGCT PPP1R12B DNAJC21 BNIP3L NFX1 OGA DKK3 SNX2 SERPINA4 NFU1 COX6B1 APOA1 CD38 DNAJB6 GNAS SERPING1 PMM2 GP1BB CDH3 MDK RTN4IP1 LCAT EFEMP1 SDCCAG8 EFNA4 BAG3 MILR1 CCL15 FCRL2 UROD DDHD2 RGCC PECR TIMP1 CDH15 MTHFSD CALB1 BCL2L1 AAMDC PLAUR CPM LY96 COQ7 CD59 ECI2 MMP3 KRT19 XIAP SPINK4 CFP RBM17 IST1 SV2A CFHR2 FAS CASP7 SAXO6 CRHBP EPHA1 GGT5 SPINT2 PON1 SPINK5 LPP DUT FAM13A NBL1

Column: 12933_2026_3273_MOESM2_ESM.xlsx-Supplementary_Table_S15-Unnamed_10
Genes (754): EPHA1 KLRB1 EPS8L2 BNIP3L CD2 ASPSCR1 RGMA TRIM24 OTUD7B IL12RB1 YOD1 BAG3 MMP10 COL18A1 BECN1 KLRD1 PIK3IP1 TIMD4 APOC1 TNFRSF4 CLEC14A JAM2 NARS1 CHRDL1 LTBP2 CHGB MAPKAPK2 CDCP1 MTHFSD RGS10 STC1 DPT IFIT3 PPP1R12B SERPINH1 MTIF3 EP300 PLEKHO1 SERPING1 RAB10 KLK4 APCS DLL1 IL6R CTSO NEDD4L SNU13 OXCT1 BTN2A1 CD99L2 SNCA CALCA ADGRG1 SERPINB8 HSBP1 PCYT2 CSDE1 TPSAB1 MCTS1 GADD45GIP1 NFX1 MYCBP2 YJU2 PSPN TSC22D1 FAS ACP1 YARS1 CALB2 SPON1 TNFRSF12A PRELP LARP1 GUCA2A MILR1 CCL15 PPP1CC CASC3 NUDT16 XCL1 IL16 NFASC CAMSAP1 JPT2 UROS AMBP GLRX5 UNC79 PTGDS DNAJB6 PTPRN2 CCL20 STX7 CDH1 ACADSB CLMP NPHS1 LEP CXCL16 EPHA2 CAT GTPBP2 USP25 PIGR LILRB4 VWC2 UMOD MERTK EDF1 LDLRAP1 IGFBPL1 BCL2L1 TBCA APOE NFU1 ANKMY2 CFHR2 ELAC1 MANSC1 FOXJ3 ANG MASP1 EGFL7 DTD1 ITPA WFDC12 SOST KRT19 PDIA4 DDHD2 PHOSPHO1 CHM SFRP1 DCTD IGSF3 THBD CD300C IL10RB ECHS1 NPDC1 SPINK4 ULBP2 GIP PTGES2 GMFG NRP1 SSC4D CRISP3 RBPMS2 SIGLEC10 BTN3A2 SIGLEC9 TXN SPARCL1 AKT2 CRYBB1 CX3CL1 CRHBP SH3GLB2 UBE2B SAA4 MZB1 CNP FGF23 CRTAP CIRBP NFKB1 LYSMD3 MTSS2 FKBPL FCN1 IL12B C1orf116 NHERF1 DGKA TTF2 ERC2 FGFR2 NPPB VASP TP53I3 TFF1 IL4R LRRC59 SPRED2 HAVCR2 MRI1 GHR STAT2 PGF TNFRSF11B POMC FKBP14 GFRA1 ADAMTS15 APPL2 SNX18 VAV3 IGBP1 CA12 GAS6 PDZD2 RAB2B LTBP3 TRIM58 XIAP MMP12 LATS1 NRGN CACNB3 PRSS8 NAPRT NPY INPP5D TNFRSF11A CCDC80 DNM1 LZTFL1 GPR37 NOS1 SMAD3 APOB HDGFL2 COLEC12 EIF1AX CST3 CCN5 PAGR1 CPB2 AGRN TNFRSF10B ARAF ARHGAP5 NDUFA5 FRMD4B ALDH5A1 ISM1 TRIM40 AP1G2 TMCO5A DNAJC21 TNFRSF6B UROD TNFRSF13B ANXA2 MINDY1 TXNDC9 OGA CKAP4 GGCT CD28 DCBLD2 CD276 CD274 TREML1 WFDC2 THY1 SPINK1 SELE LRP11 IL18R1 DNAJC6 RRAS TNFSF13 COL6A3 ITGA2 THOP1 PACS2 TSPYL1 KLK11 RELT SLA2 RAB33A SERPINI1 MECR SDHB SYAP1 DYNC1H1 SCARF2 DKK4 PI3 LGALS1 REN PLA2G15 GC IL6ST UFD1 LRRFIP1 PDAP1 VPS28 CD79B ARB2A ECHDC3 NUMB TNFRSF19 GIPC3 TFF2 MAP2K1 SCG2 ATXN2 MUC13 ARHGAP45 FCER2 ERMAP PHYKPL DDR1 KLKB1 CMIP NBL1 CEMIP2 PHACTR2 SEZ6L ARHGAP1 NT5C MB COQ7 OPHN1 REEP4 EEF1D PIBF1 SNX15 MFAP5 SPP1 FGD3 GGACT TGFBR3 CD46 GNPDA2 HGF BCL7B STAU1 VTI1A SIGLEC6 CMC1 NELL1 IL1RN PGLYRP2 RAPGEF2 LY6D CPM PDIA5 COX6B1 PON3 MATN2 ADD1 DNAJB2 GGT5 NPPC LILRA5 GPI MLN STAM CDK5RAP3 CSF1 ZFYVE19 GSTT2B CD207 MPRIP SAXO6 COMMD1 FCRL2 NIT2 ATXN3 TIMP1 TAB2 CXCL9 TNIP1 NECTIN4 ATXN2L MKI67 TMEM106A GORASP2 NEXN EFNA1 SNX2 L3HYPDH SPART CD300E CA6 BRSK2 RANBP1 SMS CCN3 ATG16L1 CD226 SMOC2 TNF IFT20 GATD3 CXADR C8B CD59 NFAT5 INSL3 DDA1 HMGCL CD4 SERPINA9 PLXNB2 CETN3 CEBPA LRCH4 CACYBP SEC31A PPP3R1 NAGK VEGFA SPINK5 REG1B DOK1 EFEMP1 TRIM25 TNFRSF1B AP3S2 GNPDA1 PAFAH2 CLEC4D TWF2 CCL21 TIPE2 MTDH CD200 SIGLEC1 EHBP1 CDC26 POLR2F BNIP2 CD48 PLSCR3 CGREF1 ASGR1 KHK CAMLG SMTN GDF15 TNFRSF10A PILRB RBP2 CST5 RABEP1 MMP3 IST1 MSR1 NAP1L4 DYNLT3 RARRES2 DNAJB14 EDA2R MDK PROS1 YWHAQ CD93 PRKAR2A AK2 OSCAR PRKD2 GRHPR CDNF DPY30 CSNK2A1 GNAS MYDGF GP5 SNCG SPINT2 IGFBP7 PDLIM5 THTPA ABRAXAS2 RSPO3 IL18BP DBN1 FABP1 BATF ROBO2 VCAM1 HYOU1 LAG3 MCEMP1 OPLAH ATP6V1G1 CHI3L1 NAA80 HSPG2 NOTCH3 CES2 MIA CCL14 MDH1 ARHGEF1 ADAM8 UNG DXO RILPL2 SCARB2 NAGPA EIF2S2 NAA10 AZI2 HNMT NEFL MICALL2 C1orf56 NEK7 LAMA4 CD300LG DMP1 CTSZ CRYM DAPK2 TOMM20 PMM2 DTYMK FAM13A LRRC25 COMMD9 CDH15 ARL2BP RAB27B VSIG4 CPAP PIKFYVE TAFA5 TREM2 HSPB6 RAB11FIP3 MOCS2 RGCC ROR1 SERPINE2 SUGP1 RTN4R FABP4 HAVCR1 TMED8 DRC8 EFNA4 ACOT13 CCDC134 PCBP2 NFYA SCARA5 LGALS9 CHMP6 IGFBP6 RGL2 KRT5 TADA3 TF APOL1 CASP7 SMAD2 DENR RNF5 EPB41L5 KRT18 OGN CXCL13 AP3B1 SPON2 SV2A RTN4IP1 STXBP1 APOM CRIM1 ACTA2 MMP7 OTUD6B APOA1 SIT1 ACVRL1 PER3 PILRA FSTL3 ECI2 CD83 CDC42BPB TOP2B ERI1 PAM GALNT10 MARS1 SLMAP CRIP2 XG CRYZL1 SULT2A1 CD5 VPS4B SIRPB1 REG4 PSTPIP2 CD27 DDI2 GCC1 DTX3 FNTA PON1 FAM3C NMT1 SELL MYL4 B4GALT1 MAD1L1 RBPMS JAM3 CD300LF ANGPTL7 LGALS4 TIMM8A CCL19 ARHGEF10 TNFRSF13C TNFRSF1A ST13 RNASET2 FGF21 ENSA CLASP1 NFE2 SNX5 IGFBP4 ALPP MTSS1 HS1BP3 GAPDH F12 UBE2L6 ELOB DNAJC9 DKK3 LCAT ZBP1 ESYT2 NECAP2 CALCOCO2 GMPR2 RBP5 APOF SEMA3F EIF4E LPP AAMDC ACYP1 SMOC1 DUT HHEX CD22 KLK7 VAMP8 CSNK1D MAP2 SEZ6L2 PLCB2 LILRB2 CDH2 SNAPIN LAMP3 GRSF1 TPD52L2 GP1BB IGF1R GOLGA3 AHSA1 PTRHD1 GIT1 PNMA1 F2 TSHB PDE5A IL6 ADAM22 RTBDN NIT1 EVI5 LAIR1 ADM EIF4G3 FABP2 PLAT BLOC1S3 TNFRSF8 NDUFB7 TGFBR2 KAZN SHBG TFF3 NECTIN2 TGFA IL1R1 BSG CCN4 SORCS2 CAPG MINK1 ERP29 CD38 CD302 WASHC3 TNFRSF9 NOMO1 CDH3 ASRGL1 EHD3 SAFB2 PECR SCG3 EIF2AK2 IMPACT SSH3 ARF6 LY96 TDO2 ZNRF4 TTR TNFRSF14 SDCCAG8 DLG4 CD74 CEP170 TARS1 VEGFD UBE2Z SLC39A5 PCSK7 PRKG1 TIMP4 CD163 BRAP DAAM1 CABP2 SERPINA4 RBM17 PAXX BAG4 FAM3B UBXN1 SERPINC1 SYTL4 LONP1 NCS1 PLAUR QPCT CFP CRYGD PPP2R5A THBS4 PPP1R14A TSNAX TPMT RPE NAGA TIMM10 PPM1F

Column: 12933_2026_3273_MOESM2_ESM.xlsx-Supplementary_Table_S15-Unnamed_14
Genes (811): DUT LATS1 LCAT CALCOCO2 KLRB1 RBPMS2 CD46 JPT2 CRIP2 GADD45GIP1 SPINK5 PDCD1 KLK4 NFASC MARS1 TSPYL1 PAXX RAB27B DDI2 LPP SCG2 ITGB6 PILRA MDK SEZ6L2 TFF3 HSPG2 PACS2 PCYT2 TFF2 SCG3 PHYKPL ADAM8 CRTAP TXN RNF5 RBP2 GMPR2 RPL14 C1orf116 FABP2 ART3 SYAP1 STX7 ANGPTL7 RGL2 SLC39A5 CSNK2A1 ELAC1 NPDC1 CPM CCL21 BTN2A1 TNFRSF14 BCL2L1 MUC13 TXNDC9 LILRB4 CST3 ADA2 DYNLT3 CHI3L1 SCARB2 RBM17 CETN3 TNF CLEC3B YOD1 TFF1 USP25 SIGLEC6 VASP DYNLT1 ACHE CD93 CFHR2 PRDX2 SMTN KLK7 EHBP1 CR2 GP5 CCL20 ANGPT2 DKK4 IL2RA VWC2 PROS1 STOML2 CASC3 LAMP3 GAPDH SDC1 NACC1 GNPDA2 PLAUR ACADSB AP1G2 GHR RGCC NFX1 ATXN2 UROS FN1 CDH2 PTPRN2 MMP12 CAMLG KLK6 ARHGAP45 HHEX FCRL2 DRC8 WNT9A CCDC80 ACVRL1 CHRDL2 EIF4E COL18A1 CRIM1 RABEP1 LCN2 CCL15 SMAD3 YARS1 COL28A1 TSC22D1 MAP2K1 CD302 SERPINE2 SERPINA5 JAM3 PNMA1 ERMAP CALB2 PSMG4 KIF22 CD4 ADM NMT1 TIMP1 LDLRAP1 DLL1 MCEMP1 PRELP FAS GIPC3 ANXA2 STX5 CFB CDNF SELE TTR LAIR1 LRP11 FGD3 DENR MAP2 GATD3 RPE PDCD1LG2 NOTCH3 PIBF1 ERC2 CRTAM EEF1D CTSV NRP2 FOXJ3 EIF4G3 S100P TIPE2 PDE5A PILRB COX6B1 MTSS2 CFP SIGLEC1 NRP1 CD59 ASPSCR1 GAS6 LAYN HSPA2 TNFRSF13C CCN4 DRAXIN CD99 NUMB TNFRSF10A SNCG HNRNPUL1 CRYM LGALS9 ADAM22 PON1 SFRP1 CA12 IL12RB1 TRIM40 MYCBP2 MZB1 AP3S2 CDK5RAP3 NAP1L4 CCN5 SNX15 TADA3 YJU2 STAU1 ATXN2L USP8 GIGYF2 MYL4 LGALS3 SDCCAG8 LRRFIP1 BRSK2 RARRES2 FSTL3 APCS KRT18 APPL2 CST5 NFU1 PREB GLRX5 NEFL NBL1 RLN2 PPP2R5A CX3CL1 SAA4 EHD3 IGFBP4 ABRAXAS2 BECN1 GORASP2 SH3GLB2 DXO PHACTR2 GIT1 MYDGF CRYBB1 CXCL16 GZMB RAB11FIP3 SAFB2 FNTA PRSS8 ESYT2 DBN1 MSR1 IMPACT DCC YWHAQ UBE2L6 LY96 PDAP1 SPP1 OTUD7B GET3 LTBP2 ELOB FRMD4B JAM2 F2 SERPINH1 MAD1L1 AAMDC AP2B1 NIT2 ARB2A IL12B HMGCL SERPINB8 CD27 DSC2 TNFRSF10B NUDT16 UMOD RETN ZBP1 RBPMS SNX18 LYSMD3 ANG KLK11 ECHDC3 DDR1 TAFA5 CNTNAP4 PECR CD226 DOK1 GUCA2A SIL1 NEXN ATP6V1G1 TNFRSF4 EDF1 RAB33A CXADR SLMAP DDT CEMIP2 EIF1AX TNFRSF19 AFM ALDH5A1 GLA F3 MPRIP TSHB THBS2 FARSA APOH SLA2 COLEC12 IGFBP6 IGFBP1 EVI5 SMOC1 COMMD1 TNFRSF6B BATF PTRHD1 TOP2B CXCL13 GRHPR UROD DGKA CCL19 PDP1 DTD1 NAPRT MICALL2 FAM3B TAB2 ARHGEF10 ATG16L1 CCL11 FCN1 INPP5D MAPKAPK2 MRI1 FGFR4 LGALS4 BRAP TTF2 NFE2 CD163 DLG4 XG HDGFL2 TINAGL1 VPS4B EFNA4 EPHA1 PGF MIA PDZD2 FOLR2 SUMF1 MTDH UNG OPHN1 TBCA WASHC3 SPON2 CD300LF CMC1 SPARCL1 BCAT1 CD83 SPINK4 TPD52L2 CLEC10A PDIA5 APOB BAG4 ACRBP UBE2B MFAP5 TNFRSF1A XIAP PCSK7 CCL25 PPP1R12B CDCP1 OXCT1 PPBP RNASET2 NRGN SHBG LARP1 RSPO1 MINK1 NECAP2 CHM MMP3 RBP5 ARHGAP1 DKK3 MANSC1 DDHD2 TAX1BP1 NHERF1 SERPINF2 IL32 APOA1 FKBP14 NIT1 CD38 TNFSF13 IFNGR1 NAA10 DAPK2 HAVCR1 CD300E LAMA4 TIMM10 MOG ARF6 TRDMT1 PAM TP53I3 CAT ARAF ARHGAP5 EPS8L2 CPB2 RGMB ADD1 DNAJB14 RILPL2 PHOSPHO1 TIMP4 MTIF3 LILRB2 VEGFD CDH15 OTUD6B AK2 BNIP3L INSL3 CD200 VTI1A DMP1 SNX5 RANBP1 POLR2F SPART STC1 FLRT2 PYY EPHB6 CDH1 NPPC CFH PGLYRP2 IL18R1 NCS1 ASRGL1 AMBP PTH IFIT3 APOE IGFBPL1 SMPD1 IL6R EPHA2 KLKB1 MTSS1 CNP FABP6 TOMM20 F12 IST1 DMD IGHMBP2 ANGPTL4 DNAJC9 SH3GL3 ESAM CD160 IGFBP2 SDHB FGF5 CCN3 BTN3A2 ACOT13 GFRA1 IL16 SMOC2 PAFAH2 ALPP SV2A PPP1CC CDC42BPB SERPINC1 GRSF1 IGFBP7 CABP2 ATG4A LTBP3 LZTFL1 CHMP6 DNAJC6 GOLGA3 B4GALT1 CD207 ECHS1 HSPB6 NECTIN2 BAG3 PTGES2 RGS10 TIMM8A GFRA2 BLOC1S3 ECI2 PDIA4 OSCAR HS1BP3 EP300 FCER2 VAMP8 TNFRSF11A TF PCBP2 SOST RTN4R CRHBP DNM1 MRPL58 ACP1 CES2 SNCA CXCL9 CD74 TWF2 CACYBP RTN4IP1 VPS28 MMP10 CACNB3 RELT CLASP1 PLXNB2 PRKG1 STXBP1 DTX3 CDC26 LRRC59 PRKD2 BCL7B WFDC2 VEGFA CRYZL1 PMM2 ASGR1 NAGA THOP1 SMAD2 PPM1F DNAJB2 MLN TRIM24 MINDY1 TALDO1 NARS1 GGCT TNFRSF1B FGFR2 MMP7 EIF2AK2 PCBD1 CTSZ LRRC25 VAV3 CIT SYTL4 EFEMP1 GNAS CIRBP ITGA2 THTPA MCAM TNFRSF8 KRT19 TRIM25 AZI2 LRCH4 CCDC134 SPINT2 DNAJC21 OPLAH ERP29 L3HYPDH TREML1 PSPN CSDE1 PIKFYVE STAM NFYA ENO3 SSH3 RAB10 NEK7 CCL14 SAXO6 ITPA ADGRG1 FABP4 TMED8 TRIM58 DNAJA4 PLCB2 EFNA1 PIK3IP1 SEMA3F PLSCR3 SCARA5 TMCO5A MKI67 LHB HYOU1 ARL2BP XCL1 IFIT1 LONP1 IGFL4 SPON1 PDLIM5 ATXN3 CGREF1 RRAS GIP UBE2Z NCR1 EIF2AK3 ST13 IL6ST PAGR1 CEP170 PRKAR2A NT5C NFKB1 PPP1R14A GPR37 APOF ULBP2 REEP4 GIMAP7 CKAP4 ARL13B IL10RB CMIP CHRDL1 IL6 CD48 SMS PRSS2 ISM1 HAVCR2 ZNRF4 NAGPA THBD SNAPIN SERPINI1 SIGLEC10 C1orf56 HNMT AHSA1 MTHFSD RAPGEF2 ADAM23 ZFYVE19 CASP7 SUGP1 SPINK1 MCTS1 AMOTL2 AREG AGRN CEP43 COL5A1 GCC1 CHAD VSIG4 CALCA CD5L NOS1 SPRED2 COL6A3 RSPO3 IL19 NPPB NFAT5 PER3 SORCS2 PSTPIP2 DCBLD2 DAAM1 DCTD DTYMK FAM13A OGA AKT2 KHK ORM1 PI3 HSBP1 SIRT1 PTGDS CAMSAP1 TGFBR2 ADAMTS15 PIGR CDH3 NDUFB7 MYH9 SERPINA9 LGALS1 NAA80 TSNAX AGER STAT2 TNFRSF9 SNX2 DNAJB6 PPP3R1 PSG1 CRYGD IL18BP SIRPB1 TNIP1 EIF2S2 PLEKHO1 GTPBP2 ENSA GAS2 FOLR1 ANKMY2 UBXN1 SERPINA4 REG1B NAGK CEBPA CSF1 NEDD4L GGACT TNFRSF12A ARHGEF1 TMEM106A REN DYNC1H1 GSTT2B DPT GFRAL RAB2B RTBDN REG4 CD79B GP1BB IGBP1 UFD1 AMPD3 WFIKKN2 MOCS2 CPAP UNC79 NDUFA5 HYAL1 FKBPL CSNK1D OGN THY1 TARS1 TGFA CD274 CD300LG CD300C VCPKMT AIDA CRISP3 BSG IFT20 GDF15 ACYP1 CLEC14A POMC ACP5 ERI1 KAZN FAM3C CD2 TNFRSF13B CD5 IGF1R AP3B1 SULT2A1 SEC31A SNU13 MECR MDH1 TPMT GGT5 GMFG GPI

Column: 12933_2026_3273_MOESM2_ESM.xlsx-Supplementary_Table_S15-Unnamed_18
Genes (751): DAAM1 ART3 NIT1 CDK5RAP3 LAYN CD55 REEP4 ATXN2L TNFRSF4 PLAUR PGLYRP2 HNMT EPHB6 FCRL5 NHERF1 TGFBR2 PDLIM5 MB SIRPB1 ARHGAP45 FABP4 PRKAR2A PI3 DNAJC6 ANGPT2 OPHN1 CCL11 ASGR1 CD79B MTIF3 WASHC3 WNT9A RETN DSC2 NEDD4L KHK SCARF2 MSLN CLMP GATD3 VEGFA NOS1 CCL21 SMAD2 SIL1 ANGPTL7 VTI1A FGF5 RPL14 WFIKKN2 IGFBP2 CD5 AKAP12 GP1BB SLAMF7 CTRB1 EFNA1 CD160 MINK1 NFASC GCC1 CALB2 CRHBP APOC1 MANSC1 LGALS1 CDH22 CD302 UNC79 CRYBB1 RAB10 KRT19 MATN3 OXCT1 TMED8 CRYZL1 ADGRB3 NRP1 HYOU1 RBP5 SNAPIN LGALS9 DBN1 HHEX TBCA ESYT2 MPRIP AP1G2 IGF1R TNFRSF11A PSMG4 GGCT GLA PLCB2 CD300LF IGFBP7 TXNDC9 TFF3 CRYM TIMM8A KAZN CMC1 COL18A1 TERF1 IGBP1 CTSZ F3 RILPL2 SOST CCN3 MERTK PIBF1 COL28A1 DNM1 FCN1 AFM TNC TSNAX RLN2 RSPO1 MAP2 NFYA WFDC2 EHBP1 TGFA TSHB NIT2 ADA2 PIKFYVE EDA2R PODXL2 SMS MMP3 DBH RAB27B SERPINH1 RPE YWHAQ STX7 ULBP2 TNFRSF9 AZI2 AMOTL2 PILRB DKK4 AGER TNFRSF13B LRP11 GPHA2 CD2 CCDC134 GNAS CEP170 ACRBP ARHGEF1 IL10RB EIF2AK2 PTRHD1 DNAJB2 TGFBR3 BCAT1 GFAP REN SEMA3F PHACTR2 CXCL9 CES2 RNASET2 LYSMD3 UMOD CHAD PAGR1 CDH15 PLXNB2 FGD3 PSPN CIT RTN4R ANKMY2 BAG4 KLRB1 REG3A THTPA PTGDS FOLR2 BECN1 XG ACHE ISM1 ECHS1 JAM3 TPD52L2 DCTD EFEMP1 MYCBP2 CD163 PTGES2 CSNK1D FOLR1 NAA80 DMP1 AKT2 PPP1R14A ITIH4 OGN EIF2S2 FAM3C CFH COL6A3 MUC13 MSR1 DOK1 ADAM22 SNCA CSF1 COX6B1 REG1B TALDO1 CKAP4 SCARB2 CD38 IGFBPL1 MTSS1 NCR1 ELOB FCER2 YOD1 FABP1 RAB33A MOG NEXN CD274 PREB SERPINC1 LRRC25 OSCAR AP3B1 SULT2A1 VWC2 CEBPA DMD KIF22 NPY BCL2L1 THOP1 PDIA5 TXN EPHA1 LPP CHRDL2 C1orf116 PACS2 EVI5 UFD1 CHRDL1 MTHFSD SCARA5 CD46 ACOT13 IGHMBP2 ZFYVE19 NAGK PCYT2 CD300LG SERPINE2 PAM CD99L2 LDLRAP1 SPINT2 NARS1 TADA3 GOLGA3 CST5 LRRFIP1 NPPC DNAJC21 PCBD1 IMPACT SMPD1 ARHGEF10 STAT2 NUMB STC1 PPP1CC MMP7 CDC26 PIK3IP1 PNMA1 LATS1 CD74 SYAP1 F2 DNAJC9 POLR2F DLL1 CTSV GAPDH CCL15 GIGYF2 PECR CSDE1 SCG3 RBP2 SMOC2 SIGLEC10 CDCP1 PTH GADD45GIP1 SERPINA9 ST13 SERPINB8 CSNK2A1 THBD NFE2 ANG CLEC3B YJU2 AAMDC NOTCH3 CCN5 IGFBP1 RGCC MYH9 SELE IGFBP6 TAB2 JPT2 DDT FLRT2 NAPRT ADM SPART ELAC1 DTX3 CEP43 OPLAH ADD1 SH3GLB2 KLK11 LGALS4 OPTC PLSCR3 CXCL16 NRGN MAD1L1 ERMAP CFHR2 EHD3 TRIM25 UBE2L6 NCS1 HSPA2 MILR1 TFF2 IFT20 FARSA IL1R1 USP25 SPINK1 BTN2A1 VAV3 SLMAP ASPSCR1 ATP6V1G1 CXADR HGFAC NAA10 CTSO PDE5A MTDH SFRP1 TIMM10 PSTPIP2 IST1 SERPINA4 MMP10 TIPE2 ADGRG1 LAMP3 NECTIN4 COLEC12 CD48 GHR KDM3A ANGPTL4 ACADSB TRIM40 CACNB3 PLEKHO1 TRIM24 HSPG2 GPI ACYP1 KLK4 RBM17 MFAP5 CFB UROD MCTS1 CAT APCS GPR37 NFU1 HAVCR1 SLC39A5 PRKG1 FCRL2 RABEP1 LZTFL1 GET3 VEGFD PLB1 RAB11FIP3 STAU1 CASC3 TRIM58 L3HYPDH TNFRSF21 CCL14 CASP7 GFRA3 PRSS2 CD99 RTBDN CRIP2 HAVCR2 ZBP1 RELT PGF SIGLEC6 BSG SEZ6L VSIG4 TNF SMAD3 WFDC12 REG4 APOL1 PDAP1 HS1BP3 LPO MYDGF LTBP3 EPHA2 SERPINA6 CIRBP TNFRSF1B CRISP3 IL16 TOP2B ARB2A CHGB PCSK7 MDH1 C1orf56 PTPRN2 GMFG SNU13 C1QTNF5 EDDM3B GIMAP7 IL6 NUDT16 CD300C VASP HDGFL2 LTBR UBXN1 TIMP1 SEZ6L2 NDUFB7 F12 EPHB4 HSPB6 FAM3B TNFRSF1A ENO3 OTUD6B LY6D DRAXIN TNFRSF11B PPP1R12B RRAS MAP2K1 EDF1 IL12B SHBG XIAP RAPGEF2 CCL23 DTYMK PROS1 MRI1 ATG16L1 TFF1 CDH2 TF SLA2 EPS8L2 CPB2 IL18R1 DRC8 CALCA PDIA4 CLEC10A ADAMTS15 B4GALT1 RARRES2 APOF SUGP1 TAFA5 RAB2B OTUD7B CEMIP2 ARAF AMBP CD83 PRELP TWF2 SEC31A PLCB1 DPT LTBP2 CNP CHM TSC22D1 ACP1 ERP29 CD207 ASRGL1 SNX15 CXCL13 EIF4G3 FN1 MCEMP1 FGFR2 MICALL2 MLN VPS28 CGREF1 COMMD1 GMPR2 CST3 EIF4E GGACT SIGLEC1 TTF2 SERPINF2 FNTA CACYBP INPP5D XCL1 SV2A DNAJB6 DYNLT3 GFRAL FABP2 GIPC3 BTN3A2 MAPKAPK2 BNIP3L NBL1 IGFBP4 TMCO5A MRPL58 MOCS2 NEK7 COQ7 VAMP8 THY1 TP53I3 MYL4 SPON2 GGT5 CHMP6 CFP CPM JAM2 S100P DDHD2 CD300E FKBP14 GRSF1 CR2 NACC1 NME1 CD5L UROS DDI2 DLG4 LAMA4 YARS1 MIA ANXA2 TMEM106A CDH23 LGALS3 TNFRSF6B DGKA PLA2G1B PON1 SCG2 FGF12 PRDX2 AMPD3 NFX1 ECHDC3 KLK6 REG1A RBPMS2 SYTL4 TNFRSF10A BRD1 ITGB6 NEFL PPM1F DUT LRCH4 CANT1 LILRB4 PCBP2 SNX5 SPINK5 NECTIN2 CCL20 DKK3 GUCA2A TNIP1 CAMSAP1 SDHB GFRA1 CALCOCO2 ICAM3 MECR ATXN2 ARL13B CHI3L1 TAX1BP1 LAG3 NAGPA STXBP1 NFAT5 BLOC1S3 PILRA AP3S2 KRT18 ROR1 DTD1 FAS PHYKPL CD70 GDF15 BAG3 FSTL3 ACVRL1 GFRA2 PRSS8 DDX25 CLEC7A MZB1 CRTAP MCAM NFKB1 LY96 ATXN3 GAS2 RGMA SAA4 DXO IL6R GIP IL12RB1 RANBP1 SPARCL1 RNF5 DENR FAM13A LRRC59 CETN3 GIT1 CD93 PAXX LARP1 ORM1 TNFRSF19 TNFRSF12A SNCG CX3CL1 PDCD1 FOXJ3 GLRX5 SMOC1 EFNA4 NDUFA5 RTN4IP1 PPP3R1 TNFRSF10B GTPBP2 BRAP CCL19 GORASP2 SPP1 CD200 OGA CD4 ARF6 IL4R MMP1 C8B ECI2 GLI2 LCAT TTR CD27 IL18BP CCDC80 DNAJB14 PDZD2 CD59 NPDC1 LONP1 AGRN EEF1D AK2 USP8 PSG1 DAPK2 NECAP2 TOMM20 PHOSPHO1 POMC PAFAH2 CDH1 DNAJA4 CMIP ABRAXAS2 LAIR1 CDC42BPB MTSS2 IL2RA MARS1 VPS4B CCN4 EGFR GRHPR TNFRSF14 CRTAM SDCCAG8 FKBPL CALB1 PPP2R5A

Column: 12933_2026_3273_MOESM2_ESM.xlsx-Supplementary_Table_S15-Unnamed_22
Genes (548): MTIF3 CEMIP2 YARS1 SLA2 GZMB NFKB1 PLA2G1B EIF4E NAP1L4 MTDH ANGPTL4 DMD ART3 PAXX PIGR GAPDH DNAJA4 FSTL3 UROD CD207 TRIM25 PI3 C8B DENR MINDY1 HSPG2 CD93 CST5 TNFRSF14 SPART TXN GPI KRT5 DDT GDF15 TNFRSF10A CD74 FABP4 TNIP1 PAM PTGDS FNTA DPT BLOC1S3 VEGFA PLSCR3 CST3 CCL15 EHBP1 PHYKPL FOLR2 OTUD6B UFD1 ACVRL1 NAA10 PEPD SERPINC1 INPP5D CDCP1 DMP1 MDH1 COL6A3 ATG16L1 ARL2BP MAP2 PDE5A S100P NAGPA ARAF DAAM1 GGT5 FGFR4 ACTA2 CXCL16 RAPGEF2 DSC2 RGCC FOXJ3 NECTIN4 ALPP SPON1 CRHBP EFEMP1 WFIKKN2 AP3B1 SERPINA4 ASRGL1 IGBP1 DAPK2 LDLRAP1 TMCO5A ADM NHERF1 RILPL2 EEF1D SCARA5 ARF6 GMFG PRELP GGACT RANBP1 IGF1R SPINK5 TP53I3 NFAT5 SERPINA5 RELT IST1 SERPINH1 TRIM24 CD160 NARS1 AAMDC PCYT2 KLK4 WNT9A CXCL13 ITPA PCBP2 IFT20 SOST GHR ACYP1 CEP170 PDIA4 YJU2 SERPING1 ANG IGFBP4 CDH1 EGFR AGER NPDC1 NT5C FARSA ISM1 VTI1A CRIP2 LTBP2 RRAS SEMA3F SFRP1 UMOD MRI1 IMPACT COL18A1 ABRAXAS2 PPP3R1 CD302 RTBDN FAM13A LATS1 CPM TNFRSF10B DTX3 MYDGF CDC26 SERPINB8 CCL19 MAP2K1 NEFL SYAP1 SIGLEC10 SLMAP FAS IL6 GIPC3 OTUD7B LAIR1 HSPB6 AKT2 CCL14 STC1 EDA2R VASP GORASP2 CRTAM HSPA2 EIF2S2 ASPSCR1 LCAT PTPRN2 CCL20 PPP1R14A TPD52L2 JPT2 JAM3 ERP29 GPR37 THOP1 DNAJC6 FABP2 LZTFL1 PILRA CCN5 CAMSAP1 CD4 GFAP KRT19 CAT STAT2 LRRC59 PRSS2 ARHGEF1 TNFRSF11B HYAL1 EPS8L2 PDAP1 TRIM40 MARS1 SERPINA6 RBP2 CD300LG RAB27B SNX15 CDC42BPB FKBPL RLN2 PIBF1 LGALS1 PMM2 CNP GIT1 TOP2B KHK NPPC NACC1 BAG4 APPL2 OGA BTN3A2 PRKAR2A NUMB YWHAQ SHBG ANXA2 SMOC2 TGFA RTN4R ANGPTL7 CHMP6 CCDC80 RSPO3 CD99L2 RAB33A EIF2AK2 ACADSB CALCA TNFRSF8 PPP1CC DKK4 TINAGL1 ZFYVE19 BSG CASC3 CCL11 L3HYPDH TSHB CRYZL1 TDO2 ANGPT2 CCL23 APOL1 F2 SH3GLB2 TNFRSF1A F12 ADAMTS15 NFX1 FAM3C TWF2 CHRDL1 EVI5 SEZ6L FABP1 IGFBPL1 LGALS9 MLN SMOC1 BECN1 SELL RAB11FIP3 UBXN1 TIMP1 GTPBP2 TTR CD38 XIAP FN1 TOMM20 CD46 HYOU1 COLEC12 LIFR MAD1L1 SIGLEC1 ACRBP SPINK1 TNFRSF11A GP5 SNCG NFE2 PACS2 VSIG4 BRAP RBPMS2 REG4 TREM2 DNAJB2 CMC1 PER3 VWC2 TIPE2 C1QTNF5 F3 SLC39A5 TF CCL21 TGFBR2 PGLYRP2 CACNB3 CDH15 GP1BB CGREF1 POMC EIF4G3 LILRB4 DOK1 DNAJB14 MERTK SPINT2 CDH3 PROS1 PSPN CHI3L1 CDH2 SERPINF2 DTYMK CRISP3 SCARB2 PLXNB2 RPL14 ADGRB3 APOC1 HS1BP3 KRT18 ESYT2 PCBD1 IL5RA HAVCR1 NFASC SUGP1 DNAJC9 LY96 BCAT1 MOCS2 LRCH4 SAA4 ADD1 PHOSPHO1 PLAUR NDUFA5 THTPA KAZN VAMP8 ITIH4 FKBP14 AMBP GGCT PON1 RAB10 GRHPR GSR ELAC1 FAM3B IL10RB PTH FGFR2 OPLAH RABEP1 MICALL2 CCN3 FGF5 CD163 MMP12 LRRFIP1 SCARF2 MMP1 USP25 APOF CCL25 TFF2 RBP5 PLB1 DXO DRC8 SYTL4 PHACTR2 GMPR2 MSR1 GNPDA2 NELL1 RGS10 SNAPIN CCDC134 CRYBB1 SEC31A GIMAP7 TBCA AMOTL2 PRKG1 SV2A CALCOCO2 LRP11 MPRIP HHEX SERPINI1 MTHFSD MDK SMS CXCL9 HGFAC PILRB SERPINE2 ARB2A ATP6V1G1 ATXN3 APOA1 MUC13 GOLGA3 DCTD CACYBP PLCB2 APCS CETN3 NPY SMTN LTBP3 CFB OXCT1 LGALS4 HDGFL2 RGMB MYCBP2 MCEMP1 SNCA BNIP3L NCS1 EPHA1 CXADR DDI2 ARHGEF10 REEP4 NUDT16 LAMP3 CIRBP CD274 RARRES2 CMIP SDCCAG8 RPE GLRX5 EPHB6 DDR1 MTSS1 SMAD2 IL16 TRIM58 THBD NRGN DDHD2 TFF3 CHGB AP1G2 NIT2 BCL2L1 AFM RGMA ECHS1 TMED8 PDZD2 COMMD1 CCN4 YOD1 ADGRG1 POLR2F DTD1 GFRA1 VPS28 TSNAX MFAP5 MMP7 GNPDA1 NAA80 XG SCG3 TGFBR3 NIT1 IGFBP7 AGRN MTSS2 WASHC3 PGF CFP ARHGAP45 TXNDC9 MANSC1 REN NECTIN2 ECHDC3 GADD45GIP1 UBE2L6 DGKA TFF1 FGD3 OGN VPS4B CPB2 RSPO1 ASGR1 AP3S2 CD59 STAM SERPINA9 KLKB1 CLMP FCN1 TNF GCC1 EFNA4 AZI2 TNFRSF12A SPINK4 C1orf116 ORM1 HNMT DNAJB6 WFDC2 PRSS8 PTRHD1 TTF2 ST13 NAGK PLEKHO1 CD226 CTSZ TNFRSF6B EIF2AK3

Column: 12933_2026_3273_MOESM2_ESM.xlsx-Supplementary_Table_S16-Unnamed_2
Genes (346): MMP7 LGALS4 EGFL7 CCN3 HAVCR1 CD300LF STAU1 CDH2 CD34 ST6GAL1 NOS3 GRPEL1 KRT19 VCAM1 DTX3 COLEC12 CCL20 SPINT2 INSL5 MRC1 TFF2 PTX3 PI3 TNFSF13B ENPP6 CCL25 CCL8 CEACAM5 TNFRSF10A CGA RBP2 C1R REG4 SPP1 ADAMTS13 TNR F11 FSTL3 CRTAP CXCL10 TNFRSF11B GALNT10 CD302 OLR1 RAB37 SHISA5 LGALS9 FGF23 IGFBP2 PTN GFRA1 IGDCC4 MMP9 CCN4 ICAM1 MME CD163 ADM SELENOP SPINK4 POLR2F VEGFA DTNB ENPP7 GALNT5 PLAT OCLN CNTN1 GASK1A SKAP1 VSIG4 ESM1 DDR1 PRSS2 MMP12 ERBB3 SELL RBP5 TPP1 TNFRSF6B CXCL17 ALPP FGF5 MEPE BAMBI LY96 SEL1L DDAH1 CXCL9 CHI3L1 CCL24 PILRB SFRP1 NPPB CEACAM1 CLEC3B EFNA4 SFTPD CDON SAA4 ADGRG2 C1QA LGMN GGT1 RELT ACE2 TNFSF13 NRP1 LTBP2 CA6 CLEC6A LAMP3 CXCL16 KLK7 IMMT LILRB4 SORCS2 LAG3 TNF DKK3 PTGDS BCAN CTSC TNFRSF14 DPP4 GSN CNTN5 CNDP1 IGF2R CCL22 PLA2G2A NEFL PRKD2 RSPO3 CD300E RNASE1 CCL17 TIMP1 MDK CDCP1 CSTB ELN FABP2 PIGR EDAR IL32 IGFBP1 FAS S100P ACVRL1 CD276 SMPD1 CD80 MSLN IGSF3 BRK1 SMOC1 CLEC4D ART3 CHCHD6 ADGRG1 CST7 CA14 IGFBP7 CD74 B2M PGLYRP1 CD4 ITGA2 EDN1 F13B FCRLB FGF21 SERPINA5 CST3 CD300C CCL18 SDC4 PLXNB2 SFRP4 PILRA RGMA CCL19 AGR2 HYAL1 PLAUR KIT IGFBP3 ADAMTSL2 CCL11 APOE NECTIN2 ITIH3 SCGB3A2 PSAP TNFSF10 REG1A COL18A1 PALM2AKAP2 DPP7 RET FABP1 CXCL11 PDGFRA TGFBR2 EFEMP1 EPHA2 TNFRSF11A SIGLEC10 CTSZ CD6 GFAP BAIAP2 GALNT7 TNFRSF19 ACP5 TIMP4 ICAM5 PROS1 SEPTIN8 CCL14 TNFRSF13B APOA2 HGF TNFRSF8 TNFRSF12A CCDC80 SERPINC1 PLTP GPC5 SPINK1 CCL21 TNFRSF10B HSPG2 CXCL8 SCARB2 SERPINF2 CNTN3 C1QTNF1 SCPEP1 F10 FGL1 CCL28 SELPLG CCL15 PGF ANGPTL2 CCL7 GHR NT5C1A ITGBL1 CKAP4 TNFSF11 REG1B CTHRC1 ULBP2 GDNF B3GNT7 LMNB2 RNASE6 RNF149 IL7R IL18BP CCL4 HSPB6 TNC RNASET2 ENPP5 MATN2 NPC2 SIGLEC7 YAP1 BPIFB1 TFF3 PTPRR KDR CTSD BCAM CEACAM8 MMP8 TEF SPON1 TREM2 FABP3 RBFOX3 BAG3 APLP1 COL6A3 NID1 IL19 TFF1 NPDC1 MILR1 KRT18 CSF1 CRTAM TGFB1 CKB NBL1 CALCA CTSB PVR APOC1 IL6 EPHB4 FOLR1 IL10RB IL15 CD46 CFP PIK3IP1 HPGDS MSTN CTSL PLA2G15 NOTCH3 CXCL13 CD83 TIMD4 MSR1 TCL1A NRP2 EDA2R CDHR2 AGRN CRIM1 NFASC TGFA CX3CL1 TNXB SEMA7A PSG1 SFTPA2 CHCHD10 IFI30 LAIR1 CD274 CCN5 CCL3 PRCP MMP3 ACTA2 EFNA1 TNFRSF1A CEACAM16 CHRDL1

Column: 12933_2026_3273_MOESM2_ESM.xlsx-Supplementary_Table_S16-Unnamed_6
Genes (313): PLXNB2 C1QTNF1 VSIG4 MMP9 SRPX FASLG DTX3 CNTN3 KDR CXCL13 IL1RN SCARB2 MAD1L1 REG4 F11 FGF23 CD46 SPON1 B3GNT7 NEFL LMOD1 CLSTN2 CHRDL1 PLAT MDK BST2 PRCP EGFR HSPB6 LTBP2 MERTK MRC1 RAB6A CDH2 KLKB1 SSC4D GSN OCLN HYAL1 PSG1 PRSS8 CCL24 EGFL7 ASAH2 WFDC2 CLEC4A TGFA CDON CTSZ CCL18 SELPLG CGA NTRK2 CTSD ERBB3 TNFSF13B BCAN GRPEL1 ADM FGFBP1 LIFR TFF3 ADGRG2 PTX3 LY96 TCL1A SUSD2 CCL22 KRT19 FABP1 RELT IGFBP3 GHR PRSS2 PSAP PVR CEACAM5 APLP1 RET ACTA2 RNASE6 LGALS4 NCAN ICAM1 TNFRSF6B CCN4 CHI3L1 PROS1 SDC4 SELL PGF GALNT10 IGFBP1 CCL11 TNFRSF1A SEL1L TNXB CST3 ART3 UMOD IGF2R CST7 SIGLEC7 CTSB COL6A3 SCPEP1 SFRP1 TREM2 THBS2 IGSF3 CD274 CXCL8 TIMP1 SERPINF2 MEPE ADAMTS13 CXCL10 TNF CD80 CTHRC1 COLEC12 ALCAM OGN SMPD1 SPINT2 DNER INSL5 CCL14 ADGRG1 PILRB RARRES2 NPC2 REN IL19 RBP2 PLA2G15 DPP4 TNFRSF10B GDNF S100P VEGFA COL4A1 OSMR EDA2R LAIR1 TNFRSF11A CSTB CCL15 TFF2 CXCL16 TNFRSF11B OLR1 CHCHD10 DTNB EFEMP1 CD4 CA14 MME KIT NPDC1 WNT9A IL33R FSTL3 BCAM CXCL11 PILRA CD14 CCL3 NECTIN2 CDHR2 FABP3 MYL3 SAA4 IL5RA SEPTIN8 KRT18 C7 FAP CAPG GP2 TIMP4 ENPP5 ANGPTL2 TFF1 PGLYRP1 HGF MATN2 TNFSF11 ST6GAL1 CCL17 IL10RB ACVRL1 LGALS9 LILRB4 RNASE1 TNFRSF10A TNFSF13 CCL5 AOC3 ELN HAVCR1 CRTAM GGT1 POLR2F LGMN MMP7 DPP7 CD163 AGRN GASK1A IGFBPL1 KLK4 CCL19 ESM1 RGMA CALCA CCL21 BTD CFP TNFRSF8 NID1 MMP12 ADAMTSL2 IFI30 PTN CCL25 C1R BAIAP2 F13B PIGR ALPP CCL28 LDLR TNFRSF14 SPINK1 IGFBP2 LAMP3 CCDC80 TPP1 LMNB2 CEACAM8 TGFB1 ITIH3 RSPO3 PALM2AKAP2 PLAUR HSPG2 EFNA4 EDN1 CKB IGFBP4 ACE2 ITGAV PTGDS CHCHD6 SIGLEC1 SPINK4 DDAH1 CCL20 IGDCC4 FAS PLA2G10 COL18A1 CD302 YAP1 TGFBR2 FGF21 CDCP1 CTSL IL18 F10 ITGBL1 ICAM3 ADAMTS16 B4GAT1 RBP5 DDR1 CCL8 SCARF1 CCL4 CLEC5A GDF15 FABP2 RBFOX3 SERPINA5 NT5C1A IL6 INHBB LRRN1 CTSC ANGPT2 ACP5 AGER CXCL9 SMOC1 NFASC IGFBP7 IMMT CXCL17 ANGPTL4 TNFRSF12A GFRA1 CNDP1 NOS3 CD74 ENPP7 CCN3 MSR1 ICAM5 RSPO1 CCL7 SCARF2 GFAP

Column: 12933_2026_3273_MOESM2_ESM.xlsx-Supplementary_Table_S17-Unnamed_1; 12933_2026_3273_MOESM2_ESM.xlsx-Supplementary_Table_S17-Unnamed_4
Genes (19): BCAN TNFRSF12A CPM HAVCR1 LPL NELL1 GDF15 HGF PRSS8 DSG2 ADM NCAN CXCL17 CLMP IGFBP2 PLTP CA14 ASGR1 NFASC
